Paper: PMC8844238
Gene lists read by software from the paper's tables and supplementary files (Rummagene). Names were converted to human gene symbols, whatever the organism studied; row order is not kept.

Column: main.nxml--Items
Caption: Compared with the control group (**Table 7**)  Effects of dietary chitooligosaccharide supplementation on mRNA abundance of intestinal mucosal genes of lipopolysaccharide-challenged laying hens (experiment 2)Jejunal mucosaZO1OCLNCLDN1CLDN2NRF2HO-1SOD1GPX1IFN-γIL-1βIL-4IL-10Ileal mucosa
Genes (8): HMOX1, CLDN2, GPX1, OCLN, SOD1, IL10, IL4, CLDN1
